Gene lists read by software from the paper's tables and supplementary files (Rummagene). Names were converted to human gene symbols, whatever the organism studied; row order is not kept.

Genes (43): ADAM19 ADGRG1 ADORA1 ALOX5AP ANP32E ATP1B3 BATF BCAT1 BIRC3 CCL3 CCL4 CCR1 CD276 CD300C CD40LG CDC6 CDKN1A CEBPB CHST2 CKLF CLSPN COL6A3 CSF1 CST7 DUSP2 DUSP5 EGR1 EMP1 EPB41L2 G0S2 GNLY GRAMD1B GZMA GZMB GZMH HBEGF IER3 IFITM10 IFNG IL13 IL2RA JUNB KLRC1
Column: 41467_2025_59021_MOESM1_ESM.pdf-0-A1R_Signature_UP

Genes (43): AIF1 ANO9 CAMK4 CCR7 CD5 CD79A CIRBP COX7C CYFIP2 EEF1A1 EEF2 EEIG1 FAU GIMAP1 GRAMD1A H1-10 HLA-A IGFBP2 IL7R KIT KRT86 LTB MAL MZT2A NACA NLRC5 PDCD4 PIK3IP1 PLAAT4 PLAC8 RAB37 RETREG1 RIPOR2 RPL10A RPL11 RPL13 RPL13A RPL14 RPL18 RPL19 RPL3 RPL30 RPL31
Column: 41467_2025_59021_MOESM1_ESM.pdf-0-A1R_Signature_Down

Genes (41): LAG3 MB MBOAT7 METRNL MT-ATP8 MT-CO1 MT-ND1 MT-ND5 MT-ND6 MTHFD2 MYO1E NKG7 PFKP PHLDA1 PLAUR POLE3 PPFIBP1 PRRC2C PTGS2 PTMA RAB27A RHOB SETBP1 SFXN1 SH2D2A SLC27A2 SLC2A3 SRGN TBX21 TFPI TIGIT TNF TOPBP1 TPM4 TUBA4A TUBB6 UBE2S ZBED2 ZBTB32 ZFP36L1 ZNF282
Column: 41467_2025_59021_MOESM1_ESM.pdf-1-KLRD1

Genes (42): RPL34 RPL35A RPL36 RPL37 RPL37A RPL4 RPL41 RPL5 RPL7A RPLP2 RPS12 RPS14 RPS15 RPS18 RPS19 RPS23 RPS24 RPS27A RPS28 RPS3 RPS3A RPS4X RPS5 RPS6 RPS8 SEC31B SELL SLC14A1 SORL1 SPOCK2 SPPL2B STAT6 SUN2 TCF7 TNFRSF25 TRABD TSPAN32 TXNIP UBA52 UBXN6 YPEL3 ZDHHC14
Column: 41467_2025_59021_MOESM1_ESM.pdf-1-RPL32

Genes (7): ALDOC CHD3 GPR55 IL23A PHLDA1 S1PR1 ZBTB32
Column: 41467_2025_59021_MOESM1_ESM.pdf-4-0_26_PFKP_1_11

Genes (8): FAU FKBP5 PIK3IP1 PNRC1 PTP4A3 RPL4 SAMD3 SUN2
Column: 41467_2025_59021_MOESM1_ESM.pdf-5-hA1R_only_Myc-tag_3_05_CAPG_0

Genes (21): ARID3B CSRNP1 EGR1 EGR3 ELF3 ETV4 FOSL1 FOXP4 HES1 HIVEP3 HMGA2 IFNG IL2 IRF8 MESP1 NR2F2 SIX1 TBX21 TEAD4 TNF ZBTB32
Column: 41467_2025_59021_MOESM6_ESM.xlsx-Fig_5-Unnamed_0

Paper: PMC12229354
